Gene lists read by software from the paper's tables and supplementary files (Rummagene). Names were converted to human gene symbols, whatever the organism studied; row order is not kept.

Genes (6): USP14 USP21 USP16 USP24 USP18 USP5
Column: bst-BST20240859.nxml-Table_2-Human_DIG_DUBs

Paper: PMC12410001
